Paper: PMC7457797
Source: Rummagene, which extracts columns of genes from supplementary tables. Genes are given as human symbols even where the study used another organism, and not in the table's order.

Column: 12920_2020_Article_768.nxml--Gene_name
Caption: Based on independent biological and technical replications, we prioritized a number of 3**1**  The results of 31 childhood-onset asthma-relevant risk genes based on current integrative genomics analysisHLA-DQA1PSMB9HLA-DRB5HLA-DPB1HLA-DRB1TAP2TLR6PMM1MPHOSPH9PSMD3HLA-DOBME2ACTR1ADEXINSMCE1JAZF1TDRKHSMARCE1AHI1SLC15A2RAD50HLA-BLST1POLIHSPA1ASLC22A5CTSWNDFIP1HLA-CCD52ARL3
Genes (31): ACTR1A, AHI1, ARL3, CD52, CTSW, DEXI, HLA-B, HLA-C, HLA-DOB, HLA-DPB1, HLA-DQA1, HLA-DRB1, HLA-DRB5, HSPA1A, JAZF1, LST1, ME2, MPHOSPH9, NDFIP1, NSMCE1, PMM1, POLI, PSMB9, PSMD3, RAD50, SLC15A2, SLC22A5, SMARCE1, TAP2, TDRKH, TLR6
